Paper: PMC5063271
Gene lists read by software from the paper's tables and supplementary files (Rummagene). Names were converted to human gene symbols, whatever the organism studied; row order is not kept.

Column: main.nxml--Gene
Caption: Causative genes for ARVC and their respective characteristics are summarized in **Table 1**  Genotypes, gene names, and locations related to ARVCTGFB3RYR2UnknownTTNTMEM43DESDSPPKP2DSG2DSC2JUPPLNLMNASCN5ACTNNA3
Genes (14): SCN5A, DES, LMNA, CTNNA3, PLN, TTN, TGFB3, TMEM43, JUP, RYR2, DSP, DSC2, PKP2, DSG2
